Paper: PMC9021312
Gene lists read by software from the paper's tables and supplementary files (Rummagene). Names were converted to human gene symbols, whatever the organism studied; row order is not kept.

Column: 41408_2022_667_MOESM2_ESM.xlsx-Sheet_1-Panel_of_gene_screened_in_Cohort_1
Caption: have attempted TKI discontinuation using targeted sequencing of selected cancer-associated genes. Our cohorts included 3**2**  Supplemental table 2
Genes (569): ABCC6, ABI1, ABL1, ABL2, ACKR3, ACSL3, ACSL6, AFDN, AFF1, AFF3, AFF4, AIP, AKAP9, AKT1, AKT2, AKT3, ALDH2, ALK, AMER1, APC, AR, ARHGAP26, ARHGEF12, ARID1A, ARID1B, ARID2, ARID3A, ARID3B, ARID4A, ARID4B, ARID5A, ARID5B, ARNT, ASPSCR1, ASXL1, ATF1, ATIC, ATM, ATR, ATRX, AURKA, AXIN2, BAP1, BCL10, BCL11A, BCL11B, BCL2, BCL3, BCL6, BCL7A, BCL9, BCOR, BCR, BIRC3, BLID, BLM, BMPR1A, BRAF, BRCA1, BRCA2, BRD3, BRD4, BRIP1, BTG1, BUB1B, CANT1, CARD11, CARS1, CBFA2T3, CBFB, CBL, CBLB, CBLC, CCDC6, CCNB1IP1, CCND1, CCND2, CCND3, CCNE1, CD274, CD74, CD79A, CD79B, CDC73, CDH1, CDH11, CDH6, CDK12, CDK2AP2, CDK4, CDK6, CDK8, CDKN1A, CDKN1B, CDKN2A, CDKN2B, CDKN2C, CDKN2D, CDX2, CEBPA, CEP43, CHCHD7, CHD5, CHD6, CHEK1, CHEK2, CHIC2, CHN1, CIC, CIITA, CLP1, CLTC, CLTCL1, CMC4, CNBP, CNTRL, COL1A1, COX6C, CREB1, CREB3L1, CREB3L2, CREBBP, CRKL, CRLF2, CRTC1, CRTC3, CSF1R, CTNNB1, CYLD, CYP1B1, DAXX, DDB2, DDIT3, DDX10, DDX5, DDX6, DEK, DICER1, DNMT3A, DUX4, EBF1, EGFR, EIF4A2, ELAC2, ELF4, ELK4, ELL, ELN, EML4, EP300, EPCAM, EPHA10, EPHA3, EPHA5, EPHA6, EPHB6, EPS15, ERBB2, ERBB3, ERBB4, ERC1, ERCC1, ERCC2, ERCC3, ERCC4, ERCC5, ERG, ETV1, ETV4, ETV5, ETV6, EWSR1, EXT1, EXT2, EZH2, FANCA, FANCC, FANCD2, FANCE, FANCF, FANCG, FAS, FBXO11, FBXW7, FCGR2B, FCRL4, FEV, FGF23, FGFR1, FGFR2, FGFR3, FGFR4, FH, FHIT, FHL1, FIP1L1, FKBP1B, FKBP9, FLCN, FLI1, FLT1, FLT3, FLT4, FNBP1, FOLR1, FOXC1, FOXL2, FOXO1, FOXO3, FOXO4, FOXP1, FSTL3, FUBP1, FUS, GALNT3, GAS7, GATA1, GATA2, GATA3, GLMN, GMPS, GNA11, GNAQ, GNAS, GOLGA5, GOPC, GPC3, GPHN, GSTM1, GUCY1A2, H4C9, HECW1, HERPUD1, HEY1, HIP1, HLF, HMGA1, HMGA2, HNF1A, HNRNPA2B1, HOOK3, HOXA11, HOXA13, HOXA9, HOXC11, HOXC13, HOXD11, HOXD13, HRAS, HSD17B3, HSD3B2, HSP90AA1, HSP90AB1, IDH1, IDH2, IGF1R, IKBKE, IKZF1, IL2, IL21R, IL6ST, IL7R, IRF4, ITK, JAK1, JAK2, JAK3, JAZF1, JUN, KAT6A, KAT6B, KDM5A, KDM5C, KDM6A, KDR, KDSR, KEAP1, KIAA1549, KIF1B, KIT, KL, KLF6, KLK2, KMT2A, KMT2C, KNL1, KRAS, KRT17, KTN1, LASP1, LCK, LCP1, LHFPL6, LIFR, LMO1, LMO2, LPP, LRP5, LTBP2, LTBP3, LYL1, MAD2L1BP, MAF, MAFB, MALT1, MAML2, MAP2K1, MAP2K2, MAP2K4, MAP3K1, MAP3K8, MAX, MC1R, MCL1, MDM2, MDM4, MECOM, MED12, MEN1, MET, MITF, MLF1, MLH1, MLLT1, MLLT10, MLLT11, MLLT3, MLLT6, MN1, MNX1, MPL, MRE11, MRTFA, MSH2, MSH6, MSI2, MSN, MTCP1, MTOR, MTUS2, MUC1, MUTYH, MYB, MYC, MYCL, MYCN, MYD88, MYH11, MYH9, MYOC, NACA, NBN, NCKIPSD, NCOA1, NCOA2, NCOA4, NDRG1, NF1, NF2, NFE2L2, NFIB, NFKB2, NIN, NKX2-1, NONO, NOTCH1, NOTCH2, NOTCH3, NOTCH4, NPM1, NR4A3, NRAS, NSD1, NSD2, NSD3, NTRK1, NTRK2, NTRK3, NUMA1, NUP214, NUP98, NUTM1, NUTM2A, NUTM2B, OLIG2, OMD, OPTN, P2RY8, PAFAH1B2, PAK5, PALB2, PALLD, PATZ1, PAX2, PAX3, PAX5, PAX6, PAX7, PAX8, PBRM1, PBX1, PCM1, PCSK7, PDCD1LG2, PDE4DIP, PDGFB, PDGFRA, PDGFRB, PDPK1, PER1, PHF6, PHOX2B, PICALM, PIK3CA, PIK3R1, PIM1, PLAG1, PLK1, PML, PMS1, PMS2, POU2AF1, POU5F1, PPARG, PPP2R1A, PRCC, PRDM1, PRDM16, PRF1, PRKAR1A, PRKDC, PRRX1, PSIP1, PTCH1, PTEN, PTK2, PTK2B, PTPN11, PTPRD, RABEP1, RAD51B, RAF1, RALGDS, RANBP17, RAP1GDS1, RARA, RB1, RBM15, RECQL4, REL, RET, RHOH, RICTOR, RMI2, RNASEL, ROS1, RPL22, RPN1, RPTOR, RRM1, RUNX1, RUNX1T1, SARDH, SBDS, SDHAF2, SDHB, SDHC, SDHD, SET, SETD2, SETDB1, SF3B1, SF3B2, SFPQ, SH3GL1, SLC45A3, SMAD2, SMAD3, SMAD4, SMARCA4, SMARCB1, SMO, SNX29, SOCS1, SOX2, SPECC1, SPEN, SRC, SRD5A2, SRGAP3, SRSF2, SRSF3, SS18, SS18L1, SSX1, SSX2, SSX4, STAT3, STIL, STK11, STX11, STXBP2, SUFU, SUZ12, SYK, TAF15, TAL1, TAL2, TCEA1, TCF12, TCF3, TCF4, TCF7L2, TCL1A, TENT5C, TERT, TET1, TET2, TFE3, TFEB, TFG, TFPT, TFRC, TGFBR2, THRAP3, TLX1, TLX3, TMEM127, TMPRSS2, TNFAIP3, TNFRSF14, TNFRSF17, TOP1, TOP2A, TP53, TPM3, TPM4, TPR, TRIM24, TRIM27, TRIM33, TRIP11, TSC1, TSC2, TSHR, TTL, TYK2, U2AF1, UNC13D, USP6, UTY, VHL, VTI1A, WAS, WDR36, WIF1, WRN, WT1, XPA, XPC, XPO1, YWHAE, ZBTB16, ZMYM2, ZNF331, ZNF384, ZNF521, ZNF668, ZRSR2

Column: 41408_2022_667_MOESM2_ESM.xlsx-Sheet_1-Panel_of_gene_screened_in_Cohort_2
Caption: have attempted TKI discontinuation using targeted sequencing of selected cancer-associated genes. Our cohorts included 3**2**  Supplemental table 2
Genes (88): ABL1, AKT1, ASXL1, ATM, BAP1, BCOR, BCORL1, BCR, BTG1, CALR, CBL, CDKN2A, CDKN2B, CEBPA, CREBBP, CRLF2, CSF3R, CUX1, DNMT3A, EBF1, EED, EP300, ETV6, EZH2, FAT1, FAT3, FBXW7, FIGNL1, FLNB, FLT3, FOCAD, GATA2, HBS1L, IDH1, IDH2, IKZF1, IL7R, JAK1, JAK2, JAK3, KDM5A, KDM6A, KIT, KMT2D, KRAS, LEF1, MCM9, MECOM, MPL, MSI2, MTAP, MYC, NCOR1, NF1, NOTCH1, NPM1, NRAS, NSD2, NT5C2, PAX5, PHF6, PPM1D, PTEN, PTPN11, RAD21, RAD51, RB1, RCBTB2, RUNX1, SETBP1, SETD1B, SETD2, SF3B1, SH2B3, SMARCA4, SMC1A, SMC3, SRSF2, STAG2, STAT5B, TET2, TP53, TRIO, U2AF1, UBE2A, WT1, XPO1, ZRSR2

Column: 41408_2022_667_MOESM2_ESM.xlsx-Sheet_1-Common_genes_in_both_panels
Caption: have attempted TKI discontinuation using targeted sequencing of selected cancer-associated genes. Our cohorts included 3**2**  Supplemental table 2
Genes (58): ABL1, AKT1, ASXL1, ATM, BAP1, BCOR, BCR, BTG1, CBL, CDKN2A, CDKN2B, CEBPA, CREBBP, CRLF2, DNMT3A, EBF1, EP300, ETV6, EZH2, FBXW7, FLT3, GATA2, IDH1, IDH2, IKZF1, IL7R, JAK1, JAK2, JAK3, KDM5A, KDM6A, KIT, KMT2D, KRAS, MECOM, MPL, MSI2, MYC, NF1, NOTCH1, NPM1, NRAS, PAX5, PHF6, PTEN, PTPN11, RB1, RUNX1, SETD2, SF3B1, SMARCA4, SRSF2, TET2, TP53, U2AF1, WT1, XPO1, ZRSR2

Column: 41408_2022_667_MOESM2_ESM.xlsx-Sheet_1-Epigenetic_modifiers_genes
Caption: have attempted TKI discontinuation using targeted sequencing of selected cancer-associated genes. Our cohorts included 3**2**  Supplemental table 2
Genes (14): ASXL1, BCOR, CREBBP, DNMT3A, EP300, EZH2, IDH1, IDH2, KDM5A, KDM6A, KMT2D, MECOM, SETD2, TET2
